Paper: PMC9362840
Gene lists read by software from the paper's tables and supplementary files (Rummagene). Names were converted to human gene symbols, whatever the organism studied; row order is not kept.

Column: Data_Sheet_1.xlsx-Suppl_Table_S1a-Unnamed_1
Caption: scores above this threshold were considered unreliable and removed from the final network (see **Supplementary Table 1**)  Click here for additional data file
Genes (17): VIP, HCRT, TRH, POMC, UCN, CCK, NPY, APOA1, NPS, GIP, SST, PPARG, LEP, ADIPOQ, APOB, OXT, INS

Column: Data_Sheet_1.xlsx-Suppl_Table_S3-Unnamed_3
Caption: scores above this threshold were considered unreliable and removed from the final network (see **Supplementary Table 1**)  Click here for additional data file
Genes (6): OXT, APOB, LEP, ADIPOQ, CCK, NPY

Column: Data_Sheet_1.xlsx-Suppl_Table_S4a-Unnamed_3
Caption: scores above this threshold were considered unreliable and removed from the final network (see **Supplementary Table 1**)  Click here for additional data file
Genes (9): LEP, VIP, NPS, ADIPOQ, OXT, CCK, NPY, POMC, UCN

Column: Data_Sheet_1.xlsx-Suppl_Table_S4b-Unnamed_3
Caption: scores above this threshold were considered unreliable and removed from the final network (see **Supplementary Table 1**)  Click here for additional data file
Genes (9): CCK, APOB, VIP, POMC, OXT, UCN, ADIPOQ, LEP, NPY

Column: Data_Sheet_1.xlsx-Suppl_Table_S4b-Unnamed_6
Caption: scores above this threshold were considered unreliable and removed from the final network (see **Supplementary Table 1**)  Click here for additional data file
Genes (6): APOB, LEP, INS, ADIPOQ, CCK, APOA1

Column: Data_Sheet_1.xlsx-Suppl_Table_S4c-Unnamed_3
Caption: scores above this threshold were considered unreliable and removed from the final network (see **Supplementary Table 1**)  Click here for additional data file
Genes (7): NPY, POMC, UCN, VIP, NPS, LEP, OXT
